Paper: PMC11793774 (part 5 of 25)
Gene lists read by software from the paper's tables and supplementary files (Rummagene). Names were converted to human gene symbols, whatever the organism studied; row order is not kept.

Column: ppat.1012456.s004.xlsx-Mast_NX-Unnamed_0
Genes (667): CPSF6, ALPK2, PKN1, NSD3, TMF1, BBX, MTAP, FASTKD2, HINT1, CHFR, MTCL1, ERICH1, BTG1, ZNF93, GTF2I, PRIMPOL, MAPK14, ACTR6, FOXN3, BMS1, GIT2, NFKB1, FBXO25, USP4, RSF1, LDLR, KIAA0319L, IFI30, BRCC3, ITGA9, HSD17B12, B4GALT1, RASGEF1C, SPG11, FBXO42, PLP2, HIF1A, RHBDD1, IRF1, SRSF5, ASAP1, TOM1L2, COA1, INTS4, FAM111A, LBH, PSMB3, RNF220, NPEPPS, GADD45B, TDRD7, HPGDS, ITGAV, MGA, ORAI1, CD47, MT1E, TLCD4, DCTN4, TWF2, SLC9A1, LRP4, CYBRD1, ARL4A, THUMPD2, BAG3, TRIM44, FABP4, TLE3, RFX3, ACSL3, HEXIM1, RASA1, HNRNPM, MRPS15, TFAP4, PCYOX1, TMEM164, PNMA1, LEO1, RTL8C, RGS1, MAPK6, CD9, PPDPF, HGSNAT, SNRPE, CD84, EIF4G1, KMT2E, MAML2, GBF1, MAZ, RCAN1, CD300C, NASP, MAPK1, INSIG1, GMDS, CCDC124, FADS1, DCAF11, PAXBP1, CHIT1, TCIRG1, GABARAP, REXO2, TNFSF12, TAPBP, NDUFB11, INTS6L, HNRNPUL1, NDUFB2, BMAL1, TRIM25, PCF11, FBH1, EMILIN2, ESYT1, CASP10, RELB, COG6, SLC25A37, PLXNC1, NAAA, SF3B6, RBM4B, AKR1A1, ILF3, GABPB1, PGAP1, CDK12, HMGB2, CSF1, APC, PHTF2, FAM234A, CDK17, NCKAP1L, NIT2, TMEM214, CLIP2, TSPAN4, POLR1D, RUFY2, ATP5F1A, TRADD, STX3, CD274, DDX24, GPAT3, SPTLC2, MFSD6, LIMK2, H1-2, SRSF1, FKBP5, CLUH, RCAN2, PLEKHB2, RALB, UBE2R2, COX20, RAP1GAP2, ZZEF1, PSMB2, CHD6, EEIG2, IL13, CENPV, AGO2, CREBBP, SYTL3, TPSD1, NCOA7, PPFIA4, TNS3, COX7A2, CLYBL, ADIPOR2, SCARA3, PKIB, PTK2B, GSDMD, PACS1, PCNX4, ZNF235, TMEM154, CARHSP1, MRPS14, RBM33, VCL, ATXN1L, HADHA, RSBN1, DOCK5, ZNF44, PSMB4, TIA1, WDFY1, ANKRD33B, ZC3H10, WDR91, METAP2, SMYD3, AASDHPPT, MECP2, RASA3, PEX1, GSPT1, STK39, ANKRD12, SLC60A1, PRMT7, SETD2, EWSR1, NUMA1, NVL, BBS9, RCSD1, ZC3H7B, AKAP8, CTBP2, EPSTI1, STT3A, STAU2, GNAL, MTIF2, RAN, EPS15, MTIF3, RAB6A, TIAL1, ZDHHC14, ABCF3, MTCH1, SELENOK, NCOR1, UBE2G1, RARS2, DYNLT1, ITPRID2, ARL2, CHD8, GATAD1, ASCC2, RASSF5, CD74, RSL1D1, PLEKHA5, RALBP1, MAPK9, PPM1B, RSBN1L, AP1M1, PFKFB3, PRDM8, WDPCP, GGA2, RGS13, ZBED1, ADCY3, NCEH1, PIK3C3, CUL3, SMCO4, CABIN1, TP53BP2, SLC9D1, DGKZ, BCAT1, PPP5C, CSPP1, TADA3, CHST12, IRAK3, CAPG, SEC31A, SIMC1, ACBD5, MBNL1, SERINC5, IFI27, CD37, ZNF83, ANKS1A, CD14, UBE2J2, VPS29, CNNM4, EIF2S2, ARL8A, MGRN1, CHIC2, MTMR3, HEATR5A, ACVR1, GNL1, CCL5, PIK3CB, IRF2, RAP1A, REL, FCRL2, LPAR1, MAST2, MGAT4A, NFIC, TMEM167A, OSTM1, KIF21B, JMJD1C, MLEC, PSPC1, CTNNA1, MAN2C1, CALR, GAB1, PDE7B, PPP2R5D, TAF1, AFTPH, JUND, ANKDD1B, SCIN, DOCK11, NLRC5, PRXL2C, NFKBIA, CHKA, TMEM33, SLC66A2, NR1H3, CMA1, LMBRD1, CD200R1, ALKBH7, SUZ12, GRHL1, APOC1, UPF1, EXT1, GOLGB1, CNIH1, MKLN1, AGTRAP, TMEM258, PTP4A2, MET, S100A2, SPPL3, PKIG, GGA1, PSMD3, MDH1, TPRA1, SCML4, ATE1, FMN1, CDC42SE2, PER3, SSH2, NDUFC2, ANKS6, DTNBP1, TM9SF2, TBL1XR1, RO60, TRAF3, RIGI, TAF9, TOGARAM1, SKIC3, PBRM1, MIER2, COX17, RGS2, TMEM87B, SLBP, PLCL1, TBC1D14, SLC11A2, GPR141, PTPN11, ADD1, POLR1B, FHIT, SF1, GNAQ, CFDP1, HACD2, EPB41L2, TAOK1, RBBP7, TTI1, RTTN, ID2, PGM1, NEMF, PRPF6, TANGO6, ADCYAP1, SUPT20H, EMD, RAPGEF2, SMARCA1, FSTL4, MRNIP, PLCG2, NPTN, ARID5A, MRPL33, SMG6, RAB2A, MOB3A, BMP2K, CD58, GLIPR1L2, SLC50A1, HINT2, DSTYK, SMIM14, PRKAG2, PSMD11, SLC36A1, MTHFD1L, MAGI3, TRERF1, ZNF790, ASAH1, IFI27L2, OSBPL9, ST14, CHRM3, SYNGR1, NELL1, SKIL, EMC7, TRIM47, KRAS, NIPBL, SAR1A, PSMA2, ZCCHC7, NOC3L, NKAIN2, MRPL20, TCF25, SLC2A3, GNA12, SEC14L2, TXNDC9, DOP1A, FRS2, ZC3H13, TMEM94, PANK3, IAH1, IARS1, CLPX, ADAR, TUBB, KLRG1, SHARPIN, RNF20, MAP2K5, NAXD, UBR3, MTHFS, CNST, SLC25A17, FAM177A1, ANKRD13A, SIGLEC6, FASTK, SMCR8, SLC35A3, PNPLA7, HOOK3, MICB, PHF21A, STAT3, IFNGR1, NDUFV3, HERC4, HCFC1R1, ENG, RAB1A, ZNF700, SLC3A2, NOAZFP, PDS5A, ZDHHC17, DAG1, GHITM, TNFAIP3, XYLT1, SETD3, TRIP10, ARMC10, THOC2, ST3GAL5, UBR1, AFDN, EVI5, DENND4A, STAG1, PIK3R1, KIF25, TBK1, SEC24A, CTTNBP2, BAZ1A, SLC25A26, SYAP1, CEP85, ITK, ODC1, GTF2A2, RICTOR, INTS10, IL5RA, S100A4, KDM6A, IPO5, SLC30A9, LSM6, SURF1, TRPV2, MAVS, SEPTIN11, CEP192, DARS1, SSH3, BRD9, ARID5B, CTCF, LRRC41, CYB5B, CLK4, GRAMD1A, GOLM2, IRF3, TNRC18, FAM32A, PLIN2, MYO5A, SLC10A7, ACER3, RNF149, ZBTB16, CLASP1, VEZF1, APOE, GMFG, DIS3L2, B3GALNT2, PAFAH1B2, TTC17, TPI1, BCL6, HDGF, DENND5A, BSDC1, SPART, BTG2, ZFP36, MAML3, SCCPDH, HSPD1, CHD7, CSK, ST8SIA6, HP1BP3, AARS1, PAPSS2, BRAF, EXOC6B, COPG2, NFKBID, EEF2, OGT, IL15RA, MIIP, TNRC6A, DBT, ERI1, MLPH, TASOR, ARL15, CHN2, MON1A, MINDY2, UBR2, SIN3A, IKZF3, BCL2A1, ATP8A1, WIPF2, LRRC8C, SLC12A6, NCOA3, SQSTM1, DYNC2I1, SLC39A4, CHST11, ZNF655, IPO9, FCHO2, NDUFA12, SERPINB1, SPINT2, DDIT4, LEPROTL1, ACTG1, PRDM2, CAND1, SPI1, EIF2AK3, RABGEF1, ASRGL1, CEP162, LAX1, TRIB2, H2AJ, ZFYVE27, COMMD6, DNAAF5, PAFAH2, ELL, ANGEL2, SF3B3, ANAPC10, HMBOX1, CCDC6, GOLT1B, FOXK2, PPP2R1A, CD83, PRKAG1, RC3H1, VDAC2, LRIF1, SSH1, AGO3, WDR36, HDLBP, PPP1R18, SNX25, LDHB, USO1, CCDC90B, PCNT, DCBLD1, SFXN4, SWAP70, TBXAS1, CARS1, TASP1, JUNB, GOLGA4, CHCHD3, DLG1, HBS1L, TGFB1, TPPP3, POLG

Column: ppat.1012456.s004.xlsx-Neutrophils_2dpi-Unnamed_0
Genes (21): ADAMDEC1, CXCL9, FKBP5, ETHE1, RBPMS, TSPO, IGFBP4, MS4A6A, FMNL2, IL4I1, LAIR1, ADORA2B, GPX1, TUT7, RNASEH2B, FCN2, TMEM14A, HSPH1, SULF2, CBR1, SAMTOR

Column: ppat.1012456.s004.xlsx-Neutrophils_NX-Unnamed_0
Genes (49): IL4I1, SAMTOR, BTG1, PLAAT4, APOC4, TNFAIP3, PIM3, TREM1, ABCG1, IL1B, RMDN3, LIPN, MRC1, RRP7A, CCL4L1, SYN2, CTSL, CEBPB, PLIN2, PPARG, C3AR1, WTAP, CD83, GPX1, CEACAM5, FABP5, JUN, RBPMS, RCSD1, IER3, NFKBIA, CD9, GPR183, MCEMP1, PPP1R15A, ACOD1, G0S2, AIM2, SDC2, TUT7, RETN, PTPRE, SQSTM1, ARHGAP32, LILRA2, COXFA4L3, TNF, FN1, IL7R

Column: ppat.1012456.s004.xlsx-pDC_2dpi-Unnamed_0
Genes (45): SFMBT2, SIGLEC6, ZBTB20, PDE7A, TNNI2, ADORA2B, CUX1, CDC14A, RAPGEF2, RUNX1, CFLAR, PLA2G2D, ELMO1, ARID1B, APOL2, PNOC, PDE4B, JCHAIN, ITGA4, CREBBP, GPBAR1, TMC4, BIRC6, FMNL2, FOS, SAMTOR, SRGAP2, SORL1, ABLIM1, DOCK10, ARHGAP32, ZYX, EPHA1, MBD5, ARAP2, APOBEC3D, MED13L, RAPGEF1, VOPP1, DUSP1, GAB1, RBPMS, SCAPER, HIVEP3, MT2A

Column: ppat.1012456.s004.xlsx-pDC_NX-Unnamed_0
Genes (31): DUSP1, RBPMS, MS4A6A, TNNI2, WFDC2, RRBP1, ADORA2B, COMMD10, CD63, CYP27A1, SAMTOR, FOS, DDIT4, SERPINB9, JUNB, VIM, HRH2, CDKN1C, CNTNAP2, SYN2, LIPN, IFI30, ANXA2, CFD, CNP, CYB5A, MZB1, ARHGAP32, S100A2, SCT, DNAJB1

Column: ppat.1012456.s004.xlsx-T_NK_cells_2dpi-Unnamed_0
Genes (86): FOS, CTSH, QKI, C5AR1, TNFAIP3, ALOX5AP, FCGR2B, APOE, MAP3K8, RBPMS, GBP3, CYBB, CD163, MCEMP1, HEXB, FLT3LG, TYROBP, MRC1, OLR1, INPP5D, SLC7A7, ABCG1, FCER1G, TGFBR2, S100A4, LYN, IFIT2, SAT1, ADORA2B, IFI27, JAK2, GPX1, SSH2, CFD, PSAP, TREM1, NCF1, AIF1, CST3, SAMTOR, GRN, ACAD10, CTSS, JMJD1C, FKBP5, LILRA3, CTSB, NFKB1, APP, SPI1, RAB11FIP1, CD68, FCGR1A, LAIR1, RETN, FN1, MS4A7, PRKCB, ZEB2, PLXDC2, PLAC8, VMO1, CIMAP1B, NFKBIA, CD83, IGFBP4, PPARG, LTA4H, APLP2, CXCR3, CAMP, IFI30, OAS3, SERPINA1, RAB31, NPC2, LYZ, APOC1, DUSP1, LRP1, GLUL, CD74, CXCL16, LGALS3BP, CYP27A1, IFI44L

Column: ppat.1012456.s004.xlsx-T_NK_cells_NX-Unnamed_0
Genes (81): TSC22D3, GRN, CFD, PPARG, MCEMP1, TREM1, SPI1, RBPMS, APOE, TNFSF12, DNAJB1, FOS, OLR1, CCL18, CD7, ZEB2, NPC2, SERPINA1, TYROBP, CAPG, SLC7A7, SYN2, MGST3, FCER1G, CD63, DUSP1, RNF130, FN1, ANXA5, CD38, CXCL16, LTA4H, CD163, LYZ, MS4A7, NFKBIA, AIF1, CYP27A1, CXCR4, CD68, BRI3, ARHGAP32, RETN, ACAD10, FTL, CD14, PSAP, ADORA2B, PDZRN3, HEXB, MRC1, PLXDC2, CD74, LGALS3, SAT1, IGSF6, CD9, CTSB, GLUL, CD83, SAMTOR, GZMA, LITAF, CPVL, CAMP, LAIR1, FABP4, TSPO, IFI30, ALOX5AP, CST3, FABP5, GPX1, C5AR1, LRP1, NCF1, CYBB, LILRA3, TXNIP, APOC1, ASAH1

Column: ppat.1012456.s005.xlsx-Activated_cDC_2dpi-Unnamed_0
Genes (621): NMRK1, PFDN5, TPD52, STAT2, NR1H2, MCU, HERC5, ATXN2, DUSP4, CAVIN3, RGS10, NET1, NSA2, CEP350, LAP3, HERC6, MICU1, COQ2, MEF2A, MYL11, NKPD1, ARPC5L, AHNAK, HIPK2, RELL1, NPM1, RUFY3, ARAP2, CD3E, LTA4H, EPRS1, PLAC8, NANS, SLFN12L, CXCL11, ADK, SH3KBP1, CLEC2B, FGFR1, HARS1, SINHCAF, MTSS1, ACHE, CXCL10, SCARB2, CD164, COTL1, OASL, PSMA1, CD200, MGLL, RDX, IL13RA1, TPM4, MOB3A, NCOR2, N4BP1, NMI, IFI44, PTBP3, KMT2C, RELA, INHBA, EIF4G1, PSMB8, TNFSF10, CUL1, GBP3, CASP1, SPEN, RIOK3, IFIT2, SIL1, MRPL14, ATF3, BCL2L14, SP100, MGAT4B, SDC3, PARP12, P2RY8, AKNA, SEC23IP, AK2, SNX10, SEL1L3, PLAAT4, NAAA, ARHGAP10, PLEKHO1, CERKL, ST8SIA4, PAN3, PLA1A, VPS13B, GRAMD1A, IRF3, ABHD3, SERPINA1, KCNMA1, FOXO1, IRF7, CCNI, CCL19, TRIM22, ARHGAP22, APOBEC3A, PMAIP1, TNFSF13B, RNF144B, AP3B2, RARRES1, SP110, CPVL, RIPK2, SLAMF7, TACC1, NAPA, ATP5MC2, EHD4, RNF115, ITGA4, CEP170, CYRIA, TM6SF1, ACTR3B, P2RY10, RFTN1, SHISA5, IRF1, SLC20A1, USP15, GLDN, SLFN13, PDCD5, SAMHD1, FGF9, SPATS2L, MSMO1, FKBP8, ATP2B1, HNRNPH2, RTCB, DNAI3, CENPV, DDX60, IGFBP4, KDM3B, SLC3A2, SLC39A1, IL18BP, AFDN, PIK3CG, BZW2, DEK, PSMD3, APOL6, IL7R, ATRX, CLEC2D, SERPINB9, FAM241A, USP46, SYNE2, PRDX6, ISG20, CD47, CXCL13, CTSA, CD63, DRAP1, MAP3K13, ARHGAP26, BATF, PSMB10, CYTH1, IGSF6, KCTD14, PHGDH, DNPEP, LASP1, ANXA5, LDLRAD4, RBPMS, STAMBPL1, IRF5, IL1R2, SLC6A9, JDP2, APOC1, MICB, GBP7, PSMB9, SDC4, SNX2, FBRSL1, TMEM256, VMO1, SEC22B, MX1, ACSL1, TRIO, SUCNR1, TCIRG1, UNC93B1, PRCP, IFI16, ADAP2, MX2, DRAM1, APOBEC3H, DNAJB14, RALBP1, LCP1, RAMP2, NRIP1, CSTB, TDRD7, PSMA4, EPS8, PCK2, POR, RNF38, SH3GLB1, AMZ2, PML, DENND4A, EIF3L, RFXANK, ASNS, STX11, HVCN1, TBC1D5, IRF8, CNIH4, LIG1, YARS1, NRP2, CLNS1A, ERO1A, DNM1, MRPL42, MPHOSPH10, GLIPR2, TRAF1, PLAAT3, APPL1, PQBP1, CD1E, OAS2, HSH2D, MOV10, SLC25A6, IFIT1, STX17, TARS1, NAMPT, EGLN3, IFNGR1, CMPK2, LTB, MT2A, TMEM176B, SELPLG, COX19, SLC22A15, TBC1D8, UBE2L6, PSMF1, ARHGDIB, ARL5A, FBXO7, ZNF506, BPTF, IRF9, EHF, YPEL5, IFI44L, REPIN1, NECAP2, OPN3, RIGI, TFPI2, SAMTOR, BBLN, IFIT3, STAT1, SNRPD3, YPEL3, TRIM21, EIF2S2, NXPE3, PRKAR2B, CNP, IRF4, KLF12, TTYH2, STMP1, UBD, ADORA2B, EIF4B, MAP3K14, NEK6, IL1RN, RNF145, SARS1, APOL2, MYO7B, ZNF581, UCHL3, VAMP8, DHX58, NUCKS1, PSME1, NCF4, ODC1, CD69, EZR, RRAGD, CCT6A, FOXN3, PARP14, SLFN5, MYLIP, HM13, TNIP2, FABP5, CIMAP1B, DGUOK, MAP3K1, RASSF2, USP12, RAPGEF1, SEMA4D, CST3, TAMALIN, CGAS, TMEM131L, SERPINB1, MITF, GPX4, GPR157, TMEM123, GRN, PI4K2B, CCDC88A, TREML2, TRIM25, A4GALT, ST8SIA1, GAB2, XAF1, DBNDD2, GTF3C6, DDIT4, YWHAH, RSAD2, BCL2A1, PSMB6, DGKH, MARS1, FAM168A, NAGK, NCOA7, SLC25A3, MRAS, NME2, APOE, ARID1B, NUDC, CUL3, PPM1J, WARS1, PTGER4, UBE2E2, TFEC, CARS1, GLUL, IFI35, IDO1, TCF4, CAMK1D, SLC39A10, UBA1, BUD31, PTPN1, H2BC11, SERPINF1, NINJ1, ALCAM, NCOA3, SLC43A2, EIF3G, SNX6, BAZ1A, ULBP3, SLC31A2, SEC61G, CD1B, LYST, XBP1, DAPK1, PFKFB3, TAPBP, RIN3, S100A4, SAR1A, SESN3, GUK1, TSC22D3, CTDNEP1, RAMP1, ANXA1, MPZL1, SPN, ATF7, MILR1, CCL22, CITED4, EEF1B2, GNG2, DESI1, KCTD12, PTK2B, APOBEC3D, PARP9, VRK2, LAMP3, KCNH7, ELL2, ADAR, DCAF6, OAS3, GPCPD1, MVP, CSF3R, ANKMY2, SPOCK2, UXS1, SIRAL2, EIF3K, TGFBR1, PSMA6, CDC14A, GPR183, SLC1A5, GORASP1, MPEG1, IFIT5, TMEM140, CMTR1, AIM2, CD40, JPT2, XRN1, TAF7, LSM2, PHF11, CD38, RAB8A, FCN1, EEF2, BST2, BMP2K, CLNK, IRAK2, FLI1, HIVEP1, IFI6, HSPA5, VAV2, RNF213, IDO2, MAP3K8, ZDHHC24, HTR7, IL15RA, SDCCAG8, CYBB, RAB5C, CXCL9, RUBCN, TBL1X, PSME2, FDFT1, ANKRD10, KIF5B, TWF2, S100A6, NEURL3, SCIMP, IFI27, PIAS1, CHMP5, MYD88, PABPC1, PLA2G4C, SAMD9L, CRYBG1, CD151, TYROBP, RRBP1, FLNA, SLC38A5, CD52, DDX60L, VPS13C, BTG2, MED13L, GADD45A, MDK, DPH2, OTUD1, PIK3AP1, SHFL, PSMA2, SLC35B4, PPM1G, RMDN3, GAS7, DYNLT1, HNRNPH1, CHD3, KIF2A, DENND1B, MACROD2, MOCOS, SEC31A, ATG3, SOD2, GOSR2, COX4I1, HMGN3, SERPING1, ICAM4, EXT1, EIF2AK2, HIPK3, ZFHX3, TAX1BP3, QARS1, ADAM8, KCMF1, CHAC1, ATF5, FLT3, CERS6, H6PD, FBXO6, PLSCR1, HSBP1, HES4, LRPPRC, PIP4K2A, ISG15, ECE1, PSMD8, PSMD14, ZDHHC12, ALAS1, ALOX5AP, BTF3, CACNB4, PDIA6, NT5C3A, DSE, DAAM1, EIF3E, ALKBH7, TUBB2B, SIGLEC1, DARS1, DIP2A, OAS1, RAPH1, HABP4, ARMC8, GRIPAP1, PSIP1, BID, FSCN1, RUNX2, TLE2, UBE2W, HCK, HMOX1, EEF1G, ZNF292, LGALS3BP, CYBA, RUNX1, CUX1, CHST11, NFKBID, EIF4EBP1, TNNT2, CYB5R3, CALR, SMARCA5, RAB10, DISP1, TRIM14, CRIP1, MRPL40, ARMCX1, MINK1, TMEM50A, CCL17, SIKE1, SAMD9, NBN, DOCK10, GARS1, CREG1, RILPL2, DTX3L, ALOX5, ZFAND5, NAV1, CXCR4, ASAP1

Column: ppat.1012456.s005.xlsx-Activated_cDC_NX-Unnamed_0
Genes (465): RASL11A, LAMP3, MAP2K2, CD9, SLC25A39, BASP1, ESR1, DNAI3, COXFA4L3, SULF2, PBXIP1, ZFYVE26, BAG1, NOP14, SLAMF7, ST3GAL6, ENOX1, ARL6IP5, SAMTOR, MBD5, CD59, MPC2, STAT3, CYSTM1, GBP3, CASP3, PARP8, SDCBP, CD33, UHMK1, GPR183, ACAD10, APOBEC3H, UNC93B1, NR4A3, NCKAP1L, BCL7C, SMARCE1, RGS10, SMARCC1, LPP, HINT2, CCL22, SLC44A1, ATP4A, VAPA, MX2, NEK6, VAC14, SPTSSA, IGFLR1, LTA4H, EXOC4, MCU, PLCL1, TRIM25, DPP7, DPH2, TBC1D10A, FCER1G, SHTN1, PECR, TOR1AIP2, FLT3, CXCL10, COP1, SLC31A2, ATP1B3, CBX1, CIMAP1B, ZSWIM6, GM2A, GNA13, POLD1, TAF7, C1QB, MACO1, GPR137B, FOS, LIMK1, CD36, PLEKHG1, RGCC, CNN2, TNFSF12, MYO1G, MGLL, HERC6, GALK1, PBX2, TREM1, PRKAR2B, SH3BP1, PAN3, FABP5, RASSF4, CPEB3, VSIR, AKIP1, ZNF706, ZNF627, CD1B, MRPL39, JAK2, HSP90AA1, PLAC8, MRTFA, NCOA1, PTPN1, PPDPF, DDIT3, IGSF8, TCP1, KIAA1549L, RSL1D1, ACHE, CARMIL1, SNX22, GNG2, GLTP, TNNT2, CMTM3, BMP2K, GPSM3, TFEC, ARHGEF6, RBCK1, CFDP1, ATP6V1A, XRN2, CFD, RAB32, XRN1, CSNK1G3, NOXA1, ARL8B, ABHD12, KIAA0586, ACP5, RBPMS, TAF10, TOR3A, LITAF, HEXB, GHITM, SLCO5A1, GPCPD1, ATP6V1C1, GOLM2, KYNU, ZMYND8, IRF1, FLI1, FBXO27, RRAGC, SLC38A1, EEF1B2, SLC39A10, ADAM19, MAP3K8, COL9A2, DCAF5, PPARG, PRDX6, GRB2, TIPE2, BCL2L14, TAOK3, NEIL2, NPC1, BCL2, KHDRBS1, RAB6A, RRP1, STX11, CYRIB, ZNF273, TAMALIN, BCL11A, DSE, HDAC3, TMEM59L, MTSS1, PLEKHA5, SLC22A23, KLF12, PFKL, SERPINB1, IL1R2, ARHGEF3, CBFA2T3, CYRIA, ISG15, NUDT21, APOC1, PGD, PSMG2, GPR132, FABP4, FBXO11, SOCS1, AP3S1, FDX1, MRC1, FBXW5, ISCU, RABGAP1L, RGS19, PIK3CG, SLC41A1, ARHGAP22, SMOC1, LYPD1, LIMD2, HES4, LACRT, FCHSD2, GRSF1, PRDX1, IL21R, STAT1, ZNF292, DNM1, NAV1, LPCAT1, KCNMA1, LSP1, KDM2B, CHMP2B, FSCN1, PREX1, PIBF1, EPSTI1, ETFA, NCF4, NOD1, CLASP1, PSMB8, ST3GAL5, ATF5, AKT3, SDCCAG8, ID2, APOL2, ARID4A, VRK2, PCBD1, MITF, IDO2, CANX, ARID5A, DYNC1I1, CD68, TRIM38, GBP7, RCSD1, NLRC5, FN1, AHNAK, FOXN2, CYP27A1, ANXA7, MARCO, PPP1CB, ARHGEF1, PHACTR2, EHD4, VPS13C, PHF21A, TMEM150C, TMEM131L, CXCL9, NANS, FTL, ASAH1, APOE, RNF114, PLAAT3, HPS5, IFI27, LSR, UBL7, CSTB, RASSF2, ATP6V1H, TPD52, TBC1D2B, CTSB, CDV3, SLC29A1, EMP3, H1-4, RETN, PPIL4, PEBP1, SQSTM1, APOBEC3D, EDF1, ADAM8, PHF1, GRHL1, ARHGAP10, SUCNR1, EPX, PPM1K, NCOA7, PLEKHJ1, N4BP1, HUWE1, NGLY1, SFT2D1, ANKRD10, RHEB, SLC6A6, TIMP1, CST3, FMNL1, TXNRD1, PLA2G2D, PTPN6, RAB7B, GRAMD1A, FGD2, CHST7, TM2D2, GPNMB, INPP5F, IL4I1, PLAAT4, BCL2L13, GAPDH, CELF2, PFDN2, ERO1A, PLXNC1, TNKS2, MAP2K4, PRDM1, TNFAIP3, ARHGAP31, CLEC2D, GALNT1, CTSD, PLA2G4C, POR, FGFR1, HTR7, MYO9B, LILRA3, PLCD1, CXCL11, CCT2, S100A4, MTHFD2, GADD45A, ANXA2, HMGB1, FKBP15, PTEN, DHX58, PPM1M, SYN2, LRP1, CCL19, DOCK8, MED1, IDH1, RAMP1, VAT1, KCNQ1, GCNT2, TNFRSF6B, IL2RG, DNAJC15, TIPRL, SGK1, SPN, STYXL1, CLNK, LGALS3, TMEM256, ZDHHC24, TBC1D5, PPP1R16B, NAGA, UBE2L6, ENTPD1, TBC1D24, PDCL, OSTM1, NPC2, EPHB3, MAPK1, ST8SIA1, CSK, ETV6, VAMP5, CDC14A, INHBA, NPM3, LY86, ZBED1, S100A6, CLEC12A, DAPP1, ATF7, FRMD4A, MXD1, PSMB9, REPS1, WWC2, PLSCR1, ZNF366, IRF8, FNIP2, PPP1CC, RNASEH1, BBX, CCL18, PSMB10, CNIH4, PDCD1LG2, IL7R, CDK4, IQSEC1, ALPK1, FAM107B, USP36, EIF2B3, PCCA, IL4R, TRIO, SIN3B, TMED10, TWF2, CDC42SE1, SLC3A2, S100A10, PSAP, SDC2, ALDH1A3, UBE2E2, SPMIP1, KIF2A, ALCAM, ANKRD44, CAMP, SETD7, COPA, ATP8A1, GSTP1, NET1, TNNI2, GLCCI1, CTSC, PTPN18, EFHD2, DELE1, CD38, PKIB, CALM3, TOM1, NT5DC1, CDK2AP1, SNX11

Column: ppat.1012456.s005.xlsx-B_cells_2dpi-Unnamed_0
Genes (294): RBM26, INSIG1, SEL1L3, IFI6, SIGLEC5, UNC93B1, SRSF11, NEK6, BACH2, YWHAE, SSRP1, JCHAIN, PYURF, NPC2, PIK3R6, SLC20A1, PRDX1, MARCHF3, ATP1B3, PXK, CIB1, FAM120A, LGALS3, TRABD, CIMAP1B, ALOX5AP, PTRHD1, EIF2AK2, NT5C3A, PTEN, SCAMP2, CNIH4, PARP14, LTB, CCDC107, SAMD9L, OASL, FAM174C, S100A6, ZNFX1, ISG15, ST13, MX2, PSMB9, STYXL1, NUB1, CYB5R3, HPS3, APP, SETDB2, COX5A, SHFL, BCL7A, LAMP1, DUSP1, DYM, SF3A3, CMPK2, CYFIP2, ZNHIT6, SLFN5, RHOQ, IFIT1, TKT, IFI16, TLR7, SAMTOR, MLEC, NBN, CDIPT, RIGI, PLAAT4, MICOS13, DYNC1H1, SLC2A3, CCM2, ATP8B4, REPIN1, S100A4, REEP3, EVL, ZC3H15, RRAS, ZMYND8, REL, OGT, LST1, SGK1, TNNI2, PML, TMEM131L, IFI27, HEXB, PLTP, NR4A2, SEC11A, TNF, ATRX, RGS1, CST3, PRKDC, RNF114, TAOK3, RASSF3, SETD5, RAB5C, STMN3, SNAP29, EPSTI1, SREBF2, EIF2AK3, CYC1, SENP5, FABP3, TRIM22, SNX5, CD83, INPP5F, TSPAN33, IFI44, GSN, RASGRP2, NAGK, CIITA, SUMO3, DRAP1, FABP5, ARHGAP24, WWOX, XAF1, PPP3CA, IFI35, CD38, RTCB, ANXA1, CDK4, PI4K2B, CCDC88A, PSME2, BCL2, MT2A, DHX58, SLC39A10, TMEM123, HERC6, ITGAX, ZNF581, HNRNPAB, STAT1, RAPGEF2, MED13, MX1, SLC71A2, FCRL5, AGPAT3, IRF7, HERC5, MAP2K1, BHLHE40, ITPR2, APOL6, DENND4A, SYN2, HLTF, IFI27L2, CHRNB1, SULF2, PRKX, ZNF638, ATXN2L, PDE7A, COPB1, EBF1, CXCL10, CLSTN1, TACC1, DPH2, PGGHG, UHMK1, PREX1, LAP3, CCNL1, APOBEC3H, UBP1, PROC, DOCK2, RUNX3, DDX60, SNX6, FDFT1, TRANK1, ASAH1, S100A1, RNF213, FOS, BRI3, SMS, MED13L, NFKBID, BRWD1, BST2, NUCKS1, HELZ2, CTSH, BCAR3, SPATS2L, OAS1, HBS1L, PRDX6, KCNQ5, GBP3, IRF1, BCL2L14, SNX25, XYLT1, UHRF2, RETN, CUTA, PGD, NSF, ANXA4, GPR137B, PTGER4, SAMHD1, AFF3, SAMD9, MAP3K8, ISG20, NMI, PTPMT1, UBE2J1, KCNH7, IFIT3, ICAM3, CMTR1, SLC38A1, SIPA1L3, UQCRB, TRIM5, UBE2L6, CHMP5, PICALM, SHISAL2A, ELMO1, SLC11A1, RBPMS, CUL9, ZMYM2, DDX60L, IFIT2, FAIM, CFD, VAV3, ANKRD33B, CASP1, GM2A, LGALS3BP, EPB41, MAPKAP1, MVD, PSMB10, ITPR1, PLK3, NUDT4, RGS19, COPRS, SP100, IFIT5, NAPA, MAT2B, PARP9, ATP5F1D, PHF11, SOD2, SNRPD1, HSH2D, TOP1, PLAC8, TSPO, SIGLEC10, APOC1, TMEM33, CTDNEP1, APOE, STAT2, JUN, SLC66A1, MAPRE1, RSAD2, SLC38A5, OAS2, CREB1, ADORA2B, CIRSR

Column: ppat.1012456.s005.xlsx-B_cells_NX-Unnamed_0
Genes (283): GALNS, CHERP, DSTYK, BHLHE40, THOC6, ANP32E, MCEMP1, PNP, CD68, CD9, ZEB2, ZFP36L1, MANF, KXD1, ATP10A, CTSB, HNMT, P4HB, APOC1, HNRNPDL, TREM1, EIF3I, CPQ, CPVL, PPM1K, RAB31, POU2AF1, STING1, CAPG, IQGAP1, GNAI3, STXBP5, CFD, ARRB1, PRP4K, SEC61A1, LCK, OTOS, BCL2A1, DMAC1, IQSEC1, TKT, PREX1, SLC15A2, HHEX, SMS, SLC1A5, WDPCP, FGD4, LMTK2, IRF9, IFI6, LMNA, MCUB, RBM27, MACF1, RHBDD2, CCL18, FKBP2, C5AR1, S100A10, PTTG1IP, FTL, EFHD2, LAIR1, FAM13B, CAPZA2, S100A13, HMOX2, PLAAT4, JCHAIN, RIN3, ELL2, GLIPR2, C1QB, RAN, NIN, DNAJA1, STARD3NL, SPCS3, DHRS7, PTEN, CAMP, SLC36A4, APOL6, CALY, TOMM22, LGALS3, CYP27A1, MZB1, SLC39A10, AIF1, IFI27, CPSF6, TSPO, POLR1D, PKN1, TENT5C, COPS8, SIT1, OLR1, SAT1, CD163, SLC11A1, FAM50A, CMTM6, AKT3, APOE, FBH1, LCP1, PYGB, ELOVL5, GSN, RABGAP1L, HSP90AA1, TNFRSF17, PLCL2, TNFRSF1B, NUFIP1, LTA4H, CTSC, S100A1, MPEG1, EDF1, SEPTIN11, HCK, SETDB1, HIF1A, ITM2C, GPHRA, GLB1, SCYL2, ATP6V1D, GM2A, SPMIP1, SOD1, SIGLEC6, HOPX, TXNL4B, TXNDC11, ALCAM, VPREB3, CD14, RBM18, ADSL, NIT2, NFE2L2, LIMS1, ST3GAL6, SAMM50, RNF145, PDCD6IP, SLC39A4, CCR10, CREG1, MALT1, PDE4A, SGK1, CST3, RAB1B, CPM, IRF7, RBFA, SERPINA1, ICAM2, VEGFB, PPARG, CCT5, PSME2, BLOC1S5, RHOA, LYZ, SESN3, SPI1, APP, LMO2, ATP2B1, DENND5B, CRIP1, CHD9, ZNF160, GLRX, PDCD2, DDX46, ISG15, SEC11C, ATM, RETN, ADORA2B, SLC30A7, SETD2, RRBP1, MRC1, KIAA0930, ILKAP, S100A4, HM13, CCT3, ATP8B4, CXCR3, SAMTOR, RNF130, SH3BP1, SUCLG2, AHNAK, ANXA4, CD36, ACSL4, GALNT1, SLC7A7, CLEC4A, MACROH2A1, ATP2C1, MBD3, SLC25A43, LRP1, PRKAR2A, CNDP1, APLP2, TIPE3, CXCL16, GMDS, CSF1R, CD44, BIK, PIKFYVE, GRB2, CD63, DNAJC7, TMED3, PDIA5, HVCN1, PIK3R5, EIF4A1, SDCBP, AAMP, ST13, SUSD1, EIF4B, ITPR1, ERBB3, OSBPL8, GPX1, NCF2, PLXDC2, HACD4, ZMYND8, IL6R, HSPD1, FCER1G, PSAP, EGR1, IL13RA1, ASAH1, FLI1, CYTH1, DERL1, ALOX5AP, FCRL1, FABP5, CAMLG, RBPMS, HEATR5B, RBPJ, PLXNC1, COXFA4, YLPM1, LMBR1L, FN1, STIP1, CENATAC, SERPINB9, IRF8, S100A8, AP1S2, ITGAM, PDIA4, FHOD1, SEC24D, TYROBP, REL, SLC38A5, CYRIA

Column: ppat.1012456.s005.xlsx-cDC1_2dpi-Unnamed_0
Genes (1012): VPS28, GFUS, SLC25A6, YLPM1, ITM2A, FNDC3A, EHD4, BATF3, SEC11C, STIP1, IRAK4, GNB1, TNIP3, PLCG2, SNN, KCNH7, PLCB2, PAFAH1B1, USP47, RASSF5, PTPN4, IRF7, GRB2, FYRD1, FOXJ2, ARPC5L, MRPS25, TMEM273, SLFN12L, SUMO1, VDAC1, SCAPER, GPR137B, BCAS3, NR4A3, PTEN, SMARCA2, ALOX5AP, PGAM1, ATP5MC2, BUD23, SH3BP2, SLC39A10, SFXN1, MTO1, GARS1, SDC3, SAMD9L, RELA, RIGI, PHACTR1, APOBEC3H, PIK3CB, ARHGDIB, PDIA6, LYAR, MCL1, EFHD2, SLFN5, CCNL1, HSH2D, MTREX, LRP10, ITGAX, CERS6, PARP14, IFI16, RUNX1, AEBP2, TMX2, NTPCR, COPA, ARHGAP22, PRPF19, ANO6, PSMB6, MACF1, CNP, PAQR8, TMEM127, HP1BP3, TRPM7, CRYL1, SPINT2, SLC15A4, SAMTOR, MTHFS, MAP3K13, ATP2B1, TM9SF1, FLNB, CTSB, RAB32, MOB4, PHGDH, MFN1, KLF8, DHX58, QARS1, AKAP9, PSMD2, SPAG9, TDG, ELF1, ARL5A, GALNS, HIPK1, TRAF2, IGFBP6, H2AZ2, EGFL8, SNRPD2, CLTB, DESI1, CDKN2D, PFDN1, IER5L, PLEK, HIBCH, MZT2B, TOMM20, RWDD1, HAX1, MRPL51, CASP8, FUOM, RIPK2, RRP7A, PLAC8, RNASE6, GOLT1B, PDIA3, DTD1, MMP25, CLEC12A, MOB3B, ACSL1, TTC1, PFDN5, MIDN, TAF10, ANXA1, SAR1A, ATL3, UBR2, IFI27, ADAR, ID3, BST2, SMIM22, TCTA, PML, PABPC1, ZFP36, SHISA5, BCL3, BTF3, DCAF11, CHD7, ARHGEF3, COPS7A, KCTD12, CD1D, CD8A, LY6D, LGALS3BP, PRPF4, SMAP2, CASP3, CIMAP1B, SRI, NPM1, SEC24C, RIOK1, CCR7, RRAGD, TBC1D4, ARF4, APEH, MANF, SRGN, PGM2, TRA2B, CLEC20A, LYN, EXPH5, RXRA, SCN9A, MGAT2, REPIN1, ELMO1, SUPT4H1, INPP5D, DDX46, TXNIP, THAP12, SLC31A1, FFAR4, JUP, AFF1, CNDP1, CIPC, HGSNAT, ADAM19, APBB1IP, GBP3, LAMTOR5, IFNGR1, DNASE1L3, CLIC2, HSDL2, FLNA, RRBP1, BAK1, CISD2, ABHD6, NOLC1, NAT9, WARS1, CCNG2, RFX7, ZBTB20, PSMF1, RUSC1, ARF1, IFIT2, ERO1A, GNS, PADI2, APOBEC3D, MED10, MRPS34, MTHFD2, ITM2B, NEMF, ELOA, HPS5, PTPN1, IL2RG, KCNQ5, GCN1, LAMTOR1, FBXO6, LTC4S, NUDT16, H2AC20, ADORA2B, NAGK, DNAJC3, NGLY1, ZNF277, SLC25A17, AP1S2, STAU2, CD164, DCPS, OPN3, DDI2, HMOX1, IKZF2, RHEB, TAOK3, RESF1, GOLGA7, OASL, TCIRG1, RAD51C, SLC25A13, METTL9, MAP3K1, OAS1, REL, CDK2AP1, ABHD17A, SLC46A3, ZNF595, SDCCAG8, SLC38A2, DCTN2, PRRC2C, CXCR3, HYAL3, CEP85, MAP2K1, FOXN3, WSB1, MPDU1, ADGRE5, NAMPT, FUCA1, RASSF3, FBXO7, VSIR, RAB10, SLC43A2, MXD1, DECR2, ZNF483, SAMHD1, HDAC2, ARHGAP5, EIF3E, PSME2, RNASEH2C, CST7, DUSP11, VAMP8, CADM1, PIGB, COMMD6, XBP1, TMCO1, EED, TECR, MAGED2, NUP93, XAF1, TRIM28, RNF19B, HNRNPD, RSL1D1, CPNE3, AHCYL2, G3BP1, HSD17B7, DCTN6, DRAP1, PCIF1, CD48, DERL1, PSME4, MRPS27, LAG3, NKIRAS2, RP2, GOLGB1, NMRAL1, GPR132, LMAN2, STK40, KAT8, FCHSD2, PRIMPOL, TMED5, NAAA, SERPING1, BIRC3, LPXN, OAS2, PAPSS1, RPIA, IL6ST, KLF3, MRFAP1, CCNI, RNF114, ZDHHC24, SELPLG, ANXA6, MRPL40, SLC1A5, ARID5A, PRDX6, YBX1, PLP2, ARB2A, H2AC6, FGD2, PI4K2B, CITED2, SATB1, MX1, FAM32A, ST8SIA4, KCNK6, SLFN13, S100A6, ARRDC4, PPM1J, BOP1, CXCR4, POR, FAM162A, STAP1, STARD3, NCF1, GID8, CD68, EML4, NEDD4L, SCARB1, SRP14, PTPN9, TTC39C, MBOAT4, FAIM, RABIF, SRPRB, CFLAR, RILPL2, CKB, PTPRCAP, OMA1, LIMCH1, ARL6IP4, RPN2, SPATS2L, RBPMS, SLC25A28, PSMA2, FGL2, MOB3C, GGA2, HNRNPR, ITGA1, APOL2, FGR, FIG4, GM2A, CHRNA5, USP48, MATK, PAFAH1B3, IL16, GRIPAP1, UBE2L6, SNX29, PLAAT4, DOCK5, PDE3B, PDGFRA, ITGAL, GABARAPL2, DDX39B, GAR1, ADRB3, MRPL20, NEURL1B, RTN4, NSMCE1, RSL24D1, HSBP1, PRPF38B, BASP1, PLSCR1, GPBP1, TRERF1, STAC3, DEF6, NPC2, SLC38A5, NBN, CDC42EP3, HERC6, TMEM33, ARMCX1, EEF1B2, PPT1, VPS16, TPM4, REPS1, GBP7, BZW2, BID, NSA2, CD9, APH1A, ZNRF1, FRK, RAB8B, SAT1, YAF2, NAPA, MECP2, TIPE3, MIDEAS, CCDC50, CALM3, STX11, SESN3, STAMBPL1, PLRG1, CA9, NT5C3A, TNF, SNX5, APLP2, PRSS53, NUP62, CFAP36, MFSD1, NMI, KIAA1143, PLBD1, PIGK, ACSS2, ZNF429, DAD1, HSPA5, TPRG1L, TPST1, CARMIL1, UBE2E2, TYROBP, NUDT2, DDX59, RAMP1, MYO7B, IRF2, MBTPS1, SLC2A9, FAM111A, FOXK2, TNFSF10, IFIT3, C1QB, LMNB1, SIRAL1, ZUP1, PAIP1, ARHGAP15, SLC31A2, CYP2S1, CCDC150, RBCK1, CSRNP1, ATP5IF1, PTTG1IP, MARCHF5, NME2, CD44, JARID2, SMCHD1, ISG15, ATF5, TOMM7, PGAP6, DNAJA2, TNFSF13B, APPBP2, ATXN2, SEC23IP, TADA3, MYDGF, XRN1, PPP1R16B, SLC10A7, PARP15, MEX3D, REEP3, EIF2AK4, CYB561A3, UBAC1, CSRP1, COX19, HM13, SOD2, CALCRL, TMEM140, STIM2, TMEM160, ARMC8, SLC41A1, ATF3, RAB8A, PPP1R14A, IFI35, SPSB3, KRTCAP2, DDIT4, UQCRC1, MT2A, RC3H2, HNRNPU, APOL6, CSDE1, EIF2AK2, TTC19, ASAP1, AHNAK, ATP5PB, CDK9, IFI6, PAK3, AGGF1, CXCL11, AGFG2, LRRC14, UFM1, TRIM5, MS4A6A, TCF4, TDRD7, SOCS3, AIM2, TIAL1, PSMA4, CIITA, PLAAT3, RELB, SARS1, LSR, CD38, LMNB2, UBXN4, LDHA, PTPN22, ZNF516, CISH, CKLF, MIF, COX5A, TMEM243, P4HB, LSM2, NLRC5, ITPR2, FKBP1B, RAB11FIP1, CYP27A1, IGSF8, ASNS, EWSR1, ST13, ATG101, AP3B1, CGAS, SYNE2, BEX4, MAPK1IP1L, ANKZF1, NFATC1, CD80, TFG, KDELR2, COMMD3, RNF213, EIF3G, EIF3L, ADGRE2, MAP3K11, FCRL6, SYNE3, RUNX2, SNX14, MSRB1, PARP9, ATP1B1, INO80C, TMEM238, CAMP, H1-3, HNRNPDL, RBFA, MYADM, PEBP1, SLC66A3, PSMD3, GABRG3, SLC38A1, SEPTIN6, BCL6, SUB1, CAPN1, RNF149, ANKRD17, EIF4ENIF1, ISG20, DPH7, ETV3, MS4A7, FAM120AOS, BIN1, IGFBP4, CLEC2D, SLC25A32, DYNLT1, SPCS3, EID2, NAA15, WDR91, TBC1D1, FOXN2, DCUN1D1, SMARCA5, SLAMF9, PLA2G4C, ADA2, AUTS2, IKZF1, DISC1, MICAL1, PIM3, MT1E, MILR1, RNASEH1, PPP1R18, SRSF4, AQP3, UBAP2L, ZC3H10, SPTLC2, BCL2L1, PPP1R11, PLXDC2, HNRNPH2, PSMB9, AP1M1, DNAJA1, CTCF, SNX15, ABL1, ADAM8, AGPAT1, KYNU, MOSPD2, TMEM258, TPRKB, KRCC1, GABPA, DHX29, ANKIB1, ASPHD2, NOP53, FAM13B, VPS26A, CASP1, NIPA2, RSAD2, EDEM2, PTPMT1, PTPN2, TRAPPC3, PPME1, PIK3AP1, BCL2L14, TSPAN3, HNRNPH1, CUL1, BBLN, CD47, ADSS2, CFAP298, DTX3L, CIAO2A, LRMDA, EIF3F, UBE2D3, FKBP1A, OAS3, TPP1, NUDT22, CUX1, C1QC, DSE, OTULINL, INPP5F, EPSTI1, RACK1, RIPOR2, CPVL, CEP192, SNRPA1, CMPK2, MYO1G, TCEA3, PHC3, SYAP1, STOML2, NAGA, IP6K1, DDT, WAPL, UTP25, TMEM38B, SHFL, SEPTIN11, ACTN1, CD200R1, MX2, UEVLD, CLNS1A, MRPL44, CEP170, VAMP5, RAB3GAP1, NPM3, NDUFB2, MAP4, PATJ, ADGB, ETFB, TSEN54, DIRAS2, MYCBP2, TSG101, CWC25, TMED10, NT5C, CD52, ZNF267, NET1, SP110, WARS2, TRPV2, TEX29, NFATC2, GMPR2, CPQ, IFI44L, CD2AP, ZFHX3, PPCS, PHF11, STYXL1, THEMIS2, DRG2, TRIM14, SMCO4, CXXC5, EIF4B, TPGS1, PSMA5, IFI27L2, CDC27, TRIB1, TNFSF12, PXK, AOPEP, TMEM50A, YWHAZ, RASSF2, IMPDH2, UCP2, BAIAP2, IL4I1, SBNO2, ARF6, SPTSSA, WWP2, UBB, HSPA12A, RBM6, SEC24D, WDR45, SAT2, DUSP5, HACD4, SP100, TRIM25, OS9, CST3, PSMC3, ATIC, CDH20, CLEC9A, MAML3, STAT2, ID2, TMEM158, CLEC2B, FAM107B, GALNT7, EEF2, RNMT, DHRS9, ARFGAP3, HERC5, STUB1, VOPP1, HIF1A, FBXL4, GPCPD1, DNPEP, TRMT112, PABPC4, UNC93B1, ABCC1, ZMYM6, PSMD6, TMBIM6, STAT1, IDO1, IVNS1ABP, ATXN10, IFI44, CHCHD10, GPR31, WDFY4, CHMP5, PSMC5, PSMD13, PSMC4, HINT2, EPS15L1, DBNDD2, CAPRIN1, RPAP2, GGACT, RAB27A, SLC20A1, SRC, CMTM2, LAP3, IRF1, TMEM87A, HIVEP1, NUCB1, PRR13, TNIP1, IGFBP7, BCKDK, CCDC69, IDI1, ALG2, RBPJ, PTPN6, SASH3, ARHGAP31, EIF3K, PKIB, NUB1, SH3GLB1, ANO10, HIPK2, CETP, UFD1, MRPS28, PTK2B, UBQLN1, GNAO1, DDX60, PMAIP1, PLEKHF2, MRPL49, EIF3M, NDUFV2, DNAJB1, RAB5C, STX18, FNBP1L, UBA52, IRF9, CSNK1G2, CASP7, AKR7A2, EFR3A, CYRIA, NTHL1, GADD45B, PRKCB, PAK1, GPX4, ATG7, PATL1, NMT1, MRPL53, CBX6, ARAP1, SGTA, P2RY12, XPC, CD37, PARK7, LGMN, NCALD, IL15RA, COQ2, TSC22D4, MESD, POLR2H, CCSER1, PAOX, CNIH1, EEF1G, PIK3C3, PGGHG, ARRB2, GOLGA2, IFIT5, CHAC1, BBX, CLK1, MYO1E, ZNF217, MAP4K3, LYPLA2, PPP4R3B, SIPA1L1, HSP90B1, MEF2A, SOCS1, MORC3, CUTA, PAICS, KARS1, VAV3, SMU1, FMNL2, SLC41A2, CDK2AP2, CYB5R3, NFIL3, EXT1, ATOX1, TCP1, FKBP3, BCL11A, IFIT1, PSTPIP1, SUCNR1, GOSR2
